Gene lists read by software from the paper's tables and supplementary files (Rummagene). Names were converted to human gene symbols, whatever the organism studied; row order is not kept.

Genes (30): API5, BIRC3, CD58, CD70, CD80, CEBPB, COL11A2, COXFA4L2, CTLA4, CXCL13, DPP4, EGFR, FBP1, IKBKB, IL12RB2, ITGAV, LCK, NCAM1, NECTIN2, NFKB2, NLRP3, PDCD1, PFKFB3, PSMB10, SMAP1, SOX10, TNFAIP6, TNFRSF8, TPM1, TRIM21
Column: main.nxml-Table_3-Hallmarks

Genes (12): CCR7, CD14, CD19, CD33, CD4, CD8A, CLEC4C, CTLA4, FUT4, NCAM1, PTPRC, THBD
Column: mmc1.pdf-1-Anti

Genes (6): CCL20, CCL23, CRTAM, CXCL8, MMP12, TNFRSF4
Column: mmc1.pdf-2-Unnamed_0

Paper: PMC11602522
